Gene lists read by software from the paper's tables and supplementary files (Rummagene). Names were converted to human gene symbols, whatever the organism studied; row order is not kept.

Genes (5): LGALS1, NPL, NPS, SLA, TTL
Column: fpls-08-01334.nxml--NPA_LB
Caption: Table **2**  Details of conserved domains, aromatic/arginine (ar/R) selectivity filter, and Froger’s residue of aquaporins in Zostera marina genomeNPANPSNPTSLATTLHPLNPL

Paper: PMC5541012
